Paper: PMC9037783
Source: Rummagene, which extracts columns of genes from supplementary tables. Genes are given as human symbols even where the study used another organism, and not in the table's order.

Column: Table2.XLSX-Supplement_file_2-gene
Caption: Click here for additional data file
Genes (1362): ABCC1 ABCC4 ABHD1 ABHD17C ABLIM2 ABR ACHE ACSS1 ADAM17 ADAM23 ADAM8 ADAM9 ADAMDEC1 ADAMTS10 ADAMTS12 ADAMTS16 ADAMTS2 ADAP1 ADAP2 ADCY3 ADCY5 ADGRA2 ADGRE5 ADGRG1 ADGRG2 ADH1B ADH4 ADH6 ADM2 ADORA1 ADRA2A AEBP1 AFAP1 AFAP1L2 AGR2 AGRN AKR1B1 AKT3 ALDH1L1 ALDH3B1 ALDOA ALKAL2 ALOX15B ALOX5 ALOX5AP ALPI AMIGO2 AMPD3 ANKRD1 ANLN ANO9 ANTXR1 ANXA1 ANXA13 ANXA3 ANXA4 ANXA5 AOAH APBB1IP APLP1 APOBEC3C APOL4 AQP1 AQP6 ARAP2 AREG ARFGEF3 ARHGAP11A ARHGAP27 ARHGAP30 ARHGAP4 ARHGAP44 ARHGAP9 ARHGEF18 ARHGEF19 ARHGEF2 ARHGEF25 ARL14 ARL4C ARMCX1 ARMCX2 ARMCX6 ARNT2 ARRDC2 ARSF ARSJ ASNS ASPDH ASRGL1 ATP13A2 ATP1A1 AXL B3GALNT1 B3GNT3 B3GNT5 B3GNT7 B3GNT8 B3GNT9 B4GALNT1 B4GALNT2 B4GALNT4 B4GALT5 BACE2 BAIAP2L2 BARD1 BCAT1 BCL2 BCL2A1 BCL9L BHLHE41 BICC1 BICDL1 BIRC3 BIRC7 BMAL2 BMP6 BMP8B BSPRY BTNL8 BUB1 BUB1B C12orf75 C14orf132 C16orf89 C19orf33 C1QC C1QTNF1 C1orf116 C2CD4A C2CD4B C3AR1 C3orf85 C5orf46 C6orf132 C6orf141 CA4 CA9 CACHD1 CACNA1D CACNA1H CALHM6 CAPG CAPN6 CARD11 CARMIL1 CAV2 CAVIN3 CBL CBLN4 CBX2 CCDC112 CCDC13 CCDC68 CCDC9B CCL13 CCL2 CCL26 CCL28 CCN3 CCN4 CCNB2 CCND2 CCNE1 CCNE2 CCR1 CCR2 CCR5 CCR7 CD109 CD209 CD24 CD248 CD27 CD274 CD300A CD300C CD37 CD38 CD44 CD5 CD53 CD58 CD79A CD84 CD86 CD8A CD96 CDC20 CDC25B CDC42BPG CDC6 CDC7 CDCA2 CDCA7 CDCA7L CDCA8 CDCP1 CDH11 CDH17 CDH24 CDH6 CDK1 CDKN2A CDR2L CDS1 CEACAM6 CELF2 CEMIP CENPA CENPE CENPF CENPI CENPK CENPM CEP55 CERCAM CERKL CFHR3 CFTR CGAS CHAF1B CHD3 CHIT1 CHML CHN1 CHST1 CHST11 CHST2 CHST3 CHST4 CHST9 CIB2 CIDEC CIITA CIP2A CKAP2L CLCF1 CLDN10 CLDN11 CLDN4 CLEC11A CLEC7A CLGN CLIC2 CLIC3 CLIC6 CLIP2 CLIP3 CLIP4 CLSTN1 CMTM4 CNKSR1 CNTNAP1 COL10A1 COL11A1 COL12A1 COL16A1 COL1A1 COL1A2 COL3A1 COL4A5 COL5A1 COL6A2 COL6A3 COL8A1 COL8A2 COL9A2 COLEC12 COMP CORO1A COTL1 COXFA4L2 COXFA4L3 CPA2 CPNE7 CRABP2 CRACR2B CREB3L1 CRLF1 CRMP1 CRYAB CRYBA4 CRYBB1 CRYGS CSAG1 CSAG2 CSAG3 CSF1 CSF1R CSF2RA CSF2RB CSF3R CSGALNACT1 CST2 CSTPP1 CTAG2 CTBP2 CTF1 CTH CTHRC1 CTNND2 CTSC CTSE CTSK CTSS CTSV CTTNBP2 CTTNBP2NL CTXN1 CUZD1 CXCL1 CXCL11 CXCL14 CXCL5 CXCL6 CXCL8 CXCL9 CXCR4 CYBB CYP1A2 CYP1B1 CYP26B1 CYP2C9 CYP2E1 CYP2S1 CYP3A4 CYS1 CYTH4 CYTIP DAB2 DACT1 DAGLA DBN1 DCAF4L2 DCXR DDR1 DDR2 DEPDC1 DEPDC1B DES DHDH DHRS2 DLG3 DLGAP5 DMBT1 DNAAF9 DNAJC6 DNER DNM1 DNMT1 DOCK10 DOCK11 DOCK2 DOCK8 DOK1 DOK3 DOK7 DPYSL3 DRAM1 DSEL DSG2 DTX3 DUOX1 DUOX2 DUOXA2 DUSP4 DYRK2 E2F2 E2F8 ECT2 EDA EDN1 EDNRA EEIG2 EFNA5 EGLN3 EHF EIF5A2 ELF4 ELOVL7 EMB EMILIN2 EMP3 ENAH ENDOD1 ENO2 ENO3 ENPP5 ENTPD2 EPCAM EPHB3 EPHB6 EPO EPPK1 EPS8L1 EPS8L3 ERP27 ESR1 ESRP1 ETV5 ETV7 EVC EVI2A EVI2B EVPL EXO1 F13A1 F2RL1 FA2H FABP1 FABP3 FABP5 FAM117B FAM133A FAM24B FANCD2 FANCI FAR1 FAR2 FBLIM1 FBLN1 FBN1 FBXO5 FCER1G FCGBP FCGR1A FCGR2A FCGR2B FCGR3A FCGR3B FCHO1 FCHSD1 FCMR FCRLA FDCSP FERMT3 FGD3 FGD6 FGFR1 FGFR2 FGR FIBIN FJX1 FKBP10 FLNA FMNL1 FMNL2 FMNL3 FMOD FNDC1 FOLR1 FOSL1 FOXD2 FOXJ1 FOXM1 FOXO6 FOXS1 FPR1 FPR3 FRAS1 FRMD4A FRMD6 FSCN1 FSTL1 FSTL3 FTCD FUT1 FUT3 FUT4 FUT8 FXYD2 FXYD3 FYB1 FZD1 FZD2 FZD7 G6PD GABBR1 GABRP GAL3ST1 GAL3ST4 GALNT18 GALNT3 GALNT7 GAS2L3 GAS7 GBGT1 GBP5 GCNT1 GCNT3 GFPT2 GGT6 GINS1 GINS3 GINS4 GLIPR2 GLIS2 GLIS3 GLS GLYAT GMIP GNA15 GNAZ GNB4 GNMT GOLGA7B GOLM1 GPC1 GPC4 GPD1L GPD2 GPNMB GPR176 GPR183 GPR34 GPR35 GPRC5B GPRIN1 GPSM2 GPX8 GRAMD1B GREB1 GSTP1 GTSE1 GTSF1 GUCY1A1 GUCY1B1 GZMK HAGHL HAPLN3 HAVCR1 HAVCR2 HCK HDAC7 HENMT1 HEPACAM HES4 HEYL HGF HGFAC HID1 HIF1A HILPDA HJURP HK1 HK2 HK3 HKDC1 HLA-DMB HLA-DOA HLA-DOB HLA-DPA1 HLA-DQA1 HLA-DQA2 HLA-DQB2 HLA-DRA HLF HMCN1 HMGA1 HNF1B HOMER3 HOXB7 HPD HPSE HS6ST2 HSPA12A HTRA3 HUNK IBSP ICAM1 ID4 IDO1 IER3 IFI16 IFI27L2 IFT57 IFT80 IGF1R IGF2BP3 IGFBP3 IGFBP5 IGFBP6 IGFBPL1 IGLL5 IGSF3 IKBKE IKZF1 IKZF3 IL12RB1 IL15RA IL18 IL20RB IL2RB IL2RG IL34 IL4I1 IL7R ILDR1 ILDR2 IMPDH1 INAVA INCENP IQANK1 IQGAP1 ISLR ISYNA1 ITGA2 ITGA3 ITGA5 ITGAM ITGAV ITGAX ITGB2 ITGB4 ITIH5 ITM2A ITPR3 ITPRIPL2 JAG1 JAK2 JAK3 JCHAIN KCNE4 KCNF1 KCNH2 KCNJ11 KCNK13 KCNK5 KCNN4 KCNQ1 KCNS3 KCNU1 KCTD1 KCTD12 KCTD17 KEL KIF11 KIF12 KIF14 KIF15 KIF18A KIF18B KIF20A KIF21B KIF23 KIF2A KIF2C KIF3C KIF4A KIFC1 KIRREL1 KIRREL2 KLC2 KLF5 KLHDC7B KLHL29 KLK11 KPNA7 KRT17 KRT19 KRT20 KRT23 KRT7 KRT80 LAIR1 LAMA5 LAMB1 LAMB3 LAMC2 LAMP3 LAMP5 LAPTM5 LARP6 LAT2 LAYN LBH LCP2 LDAF1 LDHB LDLRAD3 LDOC1 LECT2 LEFTY1 LGALS3 LGALS9 LHFPL2 LIF LILRB1 LILRB4 LIMCH1 LIMK1 LINGO1 LIPH LMNB1 LMNB2 LOC102724971 LOX LOXL1 LOXL2 LPAR1 LPAR2 LPCAT1 LPCAT4 LRFN4 LRP12 LRRC17 LRRC25 LRRC8B LRRN2 LSP1 LTB LTBP1 LTBP2 LXN MAB21L2 MACIR MAEL MAGEA1 MAGEA12 MAGEA3 MAGEA6 MAGEA8 MAGEB2 MAGEC1 MAGEC2 MAML2 MAMLD1 MAP3K21 MAP7D1 MAPK13 MARCHF3 MARVELD1 MB MBOAT1 MBOAT4 MCAM MCM10 MCM2 MCM8 MCUB MDFI ME3 MEAK7 MECOM MEIS2 MELK MELTF METRNL MEX3A MFAP2 MFSD6 MGAT5 MGP MICAL1 MICALL2 MILR1 MIOX MISP MITF MKI67 MLLT11 MLLT3 MMP1 MMP10 MMP12 MMP14 MMP2 MMP7 MMP9 MNDA MOB3B MOXD1 MRC2 MSC MSLN MSR1 MSRB3 MST1R MSX1 MT1E MT1G MT1X MT2A MTCL1 MTCL2 MTFR2 MTHFD2 MTMR2 MUC1 MUC20 MUC3A MUC5B MUC6 MUCL3 MX2 MXRA5 MXRA8 MYBL1 MYBL2 MYEOV MYH3 MYL9 MYLIP MYO10 MYO1G MYO5A MYOF MYRF NAP1L2 NAV3 NBL1 NCAPD2 NCAPG NCAPH NCEH1 NCF2 NCK2 NCKAP1L NCS1 NEB NEBL NEIL3 NEO1 NEURL3 NFAM1 NFE2L3 NIBAN1 NIBAN2 NIPA1 NKD2 NLGN4X NLRC5 NOTCH2 NOTUM NPAS2 NPFFR2 NPNT NPTX2 NRARP NRM NRSN2 NT5DC2 NTS NUF2 NUSAP1 NXN NXPH4 OCA2 ODAM OGFRL1 OLFM1 OLFM4 OLFML2B OLFML3 OPRPN ORAI2 ORC1 ORC6 OSBPL3 OSBPL5 OSCAR OSMR OTULINL OXTR P2RY6 P3H2 P3H3 P3H4 PACRG PADI1 PAG1 PAGE2 PAGE4 PAM PAMR1 PAPLN PAQR4 PAQR5 PARM1 PCED1B PCSK1N PDCD1 PDCD1LG2 PDE4A PDE5A PDGFD PDGFRA PDGFRL PDIA2 PDP1 PF4V1 PFKFB3 PFKFB4 PFKP PFN2 PGAP4 PGF PHF19 PHLDA2 PHLDB1 PI3 PIF1 PIGS PIK3CD PIK3R5 PIMREG PIP4P2 PITX1 PIWIL4 PKM PKMYT1 PKP3 PLA2G2D PLAC8 PLAU PLAUR PLBD1 PLCD3 PLEK PLEKHA2 PLEKHG4 PLGLB2 PLIN1 PLK1 PLK4 PLP2 PLPP2 PLTP PLXDC1 PLXDC2 PLXNA1 PLXNA3 PMAIP1 PMEPA1 PMP22 PNMA1 PNMA5 PODXL2 POF1B POPDC3 POSTN POU2AF3 POU5F1 PPM1H PPP1R13L PPP1R14C PPP1R14D PPP1R18 PPP1R1B PPP1R3G PRAME PRC1 PRDM1 PRELP PRKD1 PRKX PROM1 PROM2 PROSER3 PRR11 PRR15L PRR36 PRSS2 PRSS22 PRSS23 PRSS8 PRXL2B PSRC1 PTAFR PTGDS PTGER4 PTGES PTGFR PTGFRN PTGS1 PTHLH PTN PTPN7 PTPRC PTPRE PXDN PYGB QSOX1 RAB11FIP1 RAB25 RAB27B RAB31 RAB38 RAB3B RAB3IL1 RAB42 RAB6B RAB7B RAC2 RAD51 RAD51AP1 RAD54L RAI1 RAI2 RAP1GAP RAP1GAP2 RARG RASA3 RASEF RASL10B RASSF2 RASSF3 RASSF8 RASSF9 RAVER1 RAVER2 RBL1 RBMS2 RCAN2 RCAN3 RCSD1 RELL1 RELT REN RENBP RERG RFLNA RFPL4B RGS1 RGS2 RGS4 RHBDF1 RHBDF2 RHBG RHOQ RHOV RIBC2 RIN1 RIPOR3 RNASE2 RNF144A RNF145 RNF227 RNF24 RRAD RTL6 RTL8B RUNX1 S100A11 S100A14 S100A2 S100A3 S100A4 S100A6 S100A8 S100A9 S100B S100P SAMD9 SAMD9L SAMSN1 SAPCD2 SASH3 SCD5 SCGB2A1 SCGN SCPEP1 SCRN1 SCTR SDC3 SDS SEC14L6 SEL1L3 SEMA4A SEMA4D SEMA5A SEMA5B SEMA6A SEPTIN5 SERPINA12 SERPINE2 SEZ6 SFN SFRP2 SFRP4 SFRP5 SFXN3 SGO1 SGO2 SGPP2 SH2D3A SH3PXD2B SH3RF1 SH3YL1 SHCBP1 SIGLEC10 SIGLEC7 SIGLEC9 SINHCAF SIPA1L2 SIPA1L3 SIRPG SIX2 SKA1 SLA SLAMF7 SLAMF8 SLC12A2 SLC16A11 SLC16A12 SLC16A3 SLC1A2 SLC1A5 SLC1A7 SLC22A11 SLC22A12 SLC22A15 SLC25A24 SLC27A5 SLC2A1 SLC2A6 SLC34A2 SLC35F2 SLC36A1 SLC37A1 SLC37A2 SLC38A1 SLC39A10 SLC39A6 SLC41A1 SLC44A2 SLC44A4 SLC44A5 SLC45A4 SLC4A11 SLC4A3 SLC4A7 SLC52A3 SLC5A1 SLC66A3 SLC6A12 SLC6A13 SLC6A6 SLC6A8 SLC75A1 SLC7A1 SLC7A10 SLC7A7 SLC7A8 SLC9A1 SLC9A9 SLC9D1 SLCO1B3 SLCO3A1 SLCO4C1 SLFN11 SLFN13 SMARCD3 SMC4 SMIM10 SMIM22 SMOX SMPDL3B SNAP25 SNCG SNX20 SOD3 SORCS2 SOX4 SOX9 SP4 SPDYC SPECC1 SPESP1 SPHK1 SPI1 SPIB SPIN4 SPINDOC SPINT1 SPINT2 SPIRE1 SPN SPOCK3 SPP1 SPRED1 SPRING1 SRPX SRPX2 SRRM3 SSTR5 SSX1 ST8SIA4 STC2 STIL STK17B STK26 STK39 STMN2 STS STX1A STX3 SULF1 SULF2 SULT1C4 SULT2B1 SULT4A1 SUSD4 SYDE1 SYK SYT1 SYT11 SYT13 SYT3 SYT8 TACC3 TACSTD2 TAGAP TAP1 TBC1D30 TBXAS1 TC2N TCF19 TCN1 TCTN2 TEAD2 TES TFF1 TFF2 TFPI2 TGFA TGFB1 TGFB2 TGFB3 THBS2 THEMIS2 THSD4 TIMP2 TLCD3A TLDC2 TLR1 TLR2 TLR5 TM4SF20 TMC4 TMC5 TMC6 TMED3 TMEM100 TMEM119 TMEM125 TMEM130 TMEM132A TMEM151A TMEM156 TMEM158 TMEM171 TMEM229B TMEM45A TMEM51 TMEM54 TMEM65 TMIGD3 TMPRSS3 TMSB10 TMSB4X TNC TNFAIP2 TNFAIP6 TNFAIP8 TNFRSF11B TNFRSF18 TNFRSF21 TNFSF13B TNFSF9 TNIK TNNT1 TOP2A TOP6BL TOR4A TOX2 TP53BP1 TPBG TPM2 TPM4 TPPP3 TPX2 TRAF5 TRAM1L1 TREM2 TRIM45 TRIM47 TRIM54 TRIM6 TRIP13 TRNP1 TRPM2 TRPV2 TRPV4 TSPAN1 TSPAN15 TTC22 TTC36 TTC39A TTF2 TTK TTYH1 TTYH3 TUBA1A TUBA1B TUBA1C TUBA3C TUBB6 TUSC3 TYRO3 UAP1L1 UCHL1 UGT1A10 UHRF1 ULBP2 UNC13D UNC5B VANGL2 VAT1L VAV1 VAV3 VCAN VEPH1 VGLL4 VLDLR VNN2 VSIG1 VSIG4 VTCN1 WDHD1 WDR54 WDR62 WDR76 WFDC2 WIPF1 WIPF3 WNK2 XRCC2 YBX2 ZBTB12 ZC2HC1A ZDHHC1 ZDHHC13 ZDHHC2 ZG16B ZIC5 ZNF107 ZNF14 ZNF185 ZNF239 ZNF28 ZNF292 ZNF320 ZNF43 ZNF468 ZNF532 ZNF608 ZNF816 ZNF83 ZNF880 ZNF883 ZSWIM4

Column: Table1.XLSX-Supplementary_file_1-TNF
Caption: Click here for additional data file
Genes (158): AIFM1 ALOX15 BAX BCL2 BID BIRC2 BIRC3 CAMK2A CAMK2B CAMK2D CAMK2G CAPN1 CAPN2 CASP1 CASP8 CFLAR CHMP1A CHMP1B CHMP2A CHMP2B CHMP3 CHMP4A CHMP4B CHMP4C CHMP5 CHMP6 CHMP7 CYBB CYLD DNM1L EIF2AK2 FADD FAF1 FAS FASLG FTH1 FTL GLUD1 GLUD2 GLUL H2AB1 H2AB2 H2AB3 H2AC1 H2AC11 H2AC12 H2AC13 H2AC14 H2AC15 H2AC16 H2AC17 H2AC18 H2AC19 H2AC20 H2AC21 H2AC25 H2AC4 H2AC6 H2AC7 H2AC8 H2AJ H2AX H2AZ1 H2AZ2 HMGB1 HSP90AA1 HSP90AB1 IFNA1 IFNA10 IFNA13 IFNA14 IFNA16 IFNA17 IFNA2 IFNA21 IFNA4 IFNA5 IFNA6 IFNA7 IFNA8 IFNAR1 IFNAR2 IFNB1 IFNG IFNGR1 IFNGR2 IL1A IL1B IL33 IRF9 JAK1 JAK2 JAK3 JMJD7-PLA2G4B MACROH2A1 MACROH2A2 MAPK10 MAPK8 MAPK9 MLKL NLRP3 PARP1 PGAM5 PLA2G4A PLA2G4B PLA2G4C PLA2G4D PLA2G4E PLA2G4F PPIA PPID PYCARD PYGB PYGL PYGM RBCK1 RIPK1 RIPK3 RNF103-CHMP3 RNF31 SHARPIN SLC25A31 SLC25A4 SLC25A5 SLC25A6 SMPD1 SPATA2 SPATA2L SQSTM1 STAT1 STAT2 STAT3 STAT4 STAT5A STAT5B STAT6 TICAM1 TICAM2 TLR3 TLR4 TNFAIP3 TNFRSF10A TNFRSF10B TNFRSF1A TNFSF10 TRADD TRAF2 TRAF5 TRPM7 TYK2 USP21 VDAC1 VDAC2 VDAC3 VPS4A VPS4B XIAP ZBP1
